Paper: PMC12537771
Gene lists read by software from the paper's tables and supplementary files (Rummagene). Names were converted to human gene symbols, whatever the organism studied; row order is not kept.

Column: fncel-19-1642410.nxml-Table_4-Gene
Genes (5): IL4, IL13, IL10, GAPDH, IL6
